Source: Rummagene, which extracts columns of genes from supplementary tables. Genes are given as human symbols even where the study used another organism, and not in the table's order.

Genes (9): CA6, CDK14, FHL2, ITIH4, LCN6, MTMR1, PDCD6IP, ST6GALNAC1, UBE4A
Column: cci-8-e2300265.nxml-TABLE_1-Gene

Paper: PMC11371081
